Paper: PMC10885371
Source: Rummagene, which extracts columns of genes from supplementary tables. Genes are given as human symbols even where the study used another organism, and not in the table's order.

Column: 40246_2024_Article_587.nxml-Table_1-Gene_Symbol
Genes (19): SLC35A2, CTNNB1, TUBA1A, DDX3X, DYRK1A, H3-3B, PURA, VAMP2, STXBP1, MECP2, H1-4, SATB2, CSNK2B, WDR45, GNAO1, ZC4H2, SCN1A, SLC6A1, GATAD2B

Column: 40246_2024_587_MOESM4_ESM.pdf-0-Unnamed_0
Genes (43): PCDH19, STXBP1, EIF5A, SATB2, RB1, H3-3B, SLC6A1, PAFAH1B1, WDR45, CTNNB1, KCNQ2, ACTB, SYNGAP1, MECP2, H4C5, PTEN, HNRNPU, DYRK1A, SCN2A, SLC2A1, TUBA1A, GABRB3, FOXP1, GATAD2B, SOX10, CSNK2B, PURA, FOXG1, NAA10, H3-3A, GNAO1, ARID1B, ZC4H2, SLC35A2, VAMP2, EBF3, SOX11, SCN1A, FBXO11, DDX3X, NR2F1, H1-4, RAC3

Column: 40246_2024_587_MOESM4_ESM.pdf-1-SHANK3
Genes (47): GABRB2, IGLL5, NFIX, CREBBP, HNRNPK, DNMT3A, TWIST1, GABRG2, NUS1, EFTUD2, HNF1B, PLP1, ATP1A3, CDKL5, RAC1, PSMD12, DEAF1, ARF3, NF1, CSNK2A1, ANKRD11, YWHAG, GRIN2B, TLK2, GNAI1, WDR26, PPP2CA, MYT1L, CDC42, TCF4, ACTA1, ACTG1, INS, HDAC8, PBX1, FOXF1, H4C11, H4C3, PHEX, NR5A1, GNB1, PHF6, GABRA1, POGZ, TBL1XR1, TP53, RPS26

Column: 40246_2024_587_MOESM4_ESM.pdf-2-HBB
Genes (48): SCN8A, EIF4A2, RRAS2, FBN1, PUF60, COL1A1, LAT, TBR1, SOX2, LMNA, FBXW7, MEF2C, NFIB, WAC, MITF, NR2F2, CAMK2A, QRICH1, MEIS2, GATA2, KCNB1, ACTG2, AHDC1, OTC, ASXL3, CHD2, PDHA1, MSL3, SYT1, TAOK1, PRRT2, PAX2, PPP3CA, MED13L, EEF1A2, TCEAL1, KMT5B, IQSEC2, NAA15, PMP22, NKX2-1, SMC1A, FGFR1, ZBTB20, TSC2, FOXL2, EHMT1, COL4A1

Column: 40246_2024_587_MOESM4_ESM.pdf-3-POU3F3
Genes (43): YY1, SET, DNM1L, YWHAZ, IRF2BPL, NR4A2, TAB2, SMARCB1, GATA3, CASK, CHD7, KMT2B, DPF2, SPAST, CUL3, TUBB2B, SSR4, ANK1, IGF2, GRIA2, SHH, GRIN1, HMGB1, ATP6V1A, RFX3, KMT2A, UBE3A, RALA, NOVA2, COL6A2, KRAS, OTX2, SOX4, TCF20, CLCN4, COL2A1, DHDDS, ZEB2, ADNP, ZIC2, ZMYND11, KAT6A, RPL5
